Paper: PMC6226477
Source: Rummagene, which extracts columns of genes from supplementary tables. Genes are given as human symbols even where the study used another organism, and not in the table's order.

Column: 41467_2018_7224_MOESM4_ESM.xlsx-B-Top_BRACO-19_Gene_List-GeneID
Caption: (given as Enrichment Score Change (ΔES)) (Supplementary Figure 7). After mapping reads to the hg**1**  Supplementary Data 1
Genes (237): ABI2, ACADVL, ALDH7A1, AMMECR1, AP1G2, AP4S1, APOOL, ARID1B, ARID4A, ARL5A, ARL5B, ARRDC3, ATG12, ATP11B, ATP1B1, ATXN3, B4GALT5, BASP1, BRCC3, BTF3L4, C2CD5, CADM1, CCDC14, CCDC50, CCNL1, CD164, CD44, CD55, CDK6, CDKN1B, CDKN2B, CENATAC, CETN2, CHURC1, CILK1, CLK2, COQ10B, CPEB2, CREB1, CREBRF, CREBZF, CUL5, CYP1A1, DCAF10, DDAH1, DDHD1, DIO2, DIPK2A, DIS3, DLG1, DNAJC2, DPH3, DPY19L3, DTD2, DTX3L, DYNLL1, DYNLT3, EDRF1, EFNA1, EIF2AK2, ELOC, ELOVL2, EPC2, ERP44, FAM204A, FAM219B, FAM241A, FAM8A1, FAR1, FBXO22, FBXO38, FNBP1, FOXN2, FRMD3, FRS2, FZD3, GAB1, GABPA, GAK, GEN1, GOPC, GOSR1, GPATCH2L, GRIPAP1, GRPEL2, GTF2A2, GULP1, HES1, HYCC2, IMPACT, IPMK, JPT1, KCTD10, KLF3, KLHL42, LAMTOR5, LCOR, LIN7C, LMAN1, LRIG2, LRP8, LSM3, LTN1, LUC7L3, MAN2C1, METAP1, MIER3, MNAT1, MOCS3, MPP7, MTHFD1L, MTMR6, NEK7, NEMF, NFE2L3, NIPA1, NME1, NPY1R, NRAS, NSA2, NTN4, NUP133, NUP43, NUP58, ONECUT2, OSBPL11, OTULIN, PARP9, PCMTD1, PCNP, PDE12, PDE8A, PDPK1, PHF14, PLEKHA7, PLEKHA8, PNISR, POLA1, POLH, PPM1E, PPP1R21, PRELID3B, PRKG1, PSMA4, PTAR1, PTCD3, PURA, PURB, QKI, RAB11FIP2, RAB1A, RAB31, RABGEF1, RARS2, RASGRP1, RBAK, RBFOX2, RBM47, RBMS1, RCOR3, RDX, REL, RHBDF1, RIGI, RIOK3, RIT1, RNF149, RO60, RPS6KA2, RSRC2, RUNX2, SDCBP, SENP1, SERINC1, SESTD1, SGPP1, SIKE1, SLAIN2, SLC16A6, SLC19A2, SLC25A36, SLC6A14, SLC9A1, SMAP1, SPATA18, SPIDR, SREK1, SS18L1, SSBP1, SSH3, ST6GAL1, STEAP4, STYX, TBL1XR1, TENT2, TFDP1, TFF1, THADA, TIA1, TIGAR, TMED5, TMED7, TMEM106B, TMEM165, TMEM184C, TMEM33, TMEM87B, TRA2A, TRAPPC6B, TSHZ2, TXNDC9, UBA3, UBE2I, UBE2W, UBR7, UBTD2, USP48, USP53, VPS26C, VTI1A, WASL, XRN1, YIPF6, YPEL2, ZDHHC20, ZDHHC21, ZHX1, ZMAT3, ZNF260, ZNF280D, ZNF654, ZNF75A, ZNF780B, ZNF91, ZNRF2, ZRANB2, ZYG11B

Column: 41467_2018_7224_MOESM4_ESM.xlsx-C-_Top_RHPS4_Gene_list-GeneID
Caption: (given as Enrichment Score Change (ΔES)) (Supplementary Figure 7). After mapping reads to the hg**1**  Supplementary Data 1
Genes (443): ABCG1, ABCG2, ABHD2, ABI1, ABLIM1, ACADVL, ACBD3, ALG13, ANAPC1, ANKMY2, ANKS1A, ANKZF1, ANLN, ANOS1, ANP32E, AP1G2, ARHGAP10, ARHGAP29, ARHGEF26, ARID4A, ARL5A, ARL5B, ARMC8, ARRDC1, ASF1A, ASPM, ATF1, ATF2, ATF7IP2, ATG12, ATG16L1, ATP11B, ATP2C1, ATP6V1G1, B3GNT2, BAG4, BECN1, BLOC1S6, BLTP3B, BNIP2, BNIP3, BRAP, BRCA2, BRCC3, BRD8, C1orf21, C2orf69, C5orf22, CACYBP, CBLB, CCDC14, CCDC186, CCDC50, CCDC93, CCNG2, CDC16, CDC27, CDC42SE2, CDK2, CDK6, CENATAC, CEP290, CEP95, CERS5, CHD9, CHTOP, CLDN7, CNOT8, COG6, COPS2, COPS8, CREBZF, CREG1, CSNK1G3, CSPP1, CUL2, CUL5, CWF19L1, CYTH1, DAAM1, DCAF4, DDHD1, DENND6A, DICER1, DIS3, DLD, DNAJB14, DNAJC16, DNAJC2, DOCK7, DOP1A, DPY19L3, DRD1, DUSP3, DYNC1LI1, EBAG9, ECD, ECHDC1, EIF1AX, EIF4A3, EIF4E, EMP2, ENTPD1, ENTPD4, ERP44, ESCO1, ETNK1, EXD2, EZH2, FAM204A, FAM8A1, FANCM, FBXO28, FBXO38, FGD4, FNBP1L, FNDC3B, FOCAD, FOXN2, FOXO3, GABPA, GALC, GALNT1, GATAD1, GDAP1, GDE1, GFM2, GIGYF1, GLCE, GLRX3, GLS, GMCL1, GMFB, GNAI3, GNG12, GOLPH3L, GOLT1B, GPN1, GRIPAP1, GRPEL2, GTF3C3, GZF1, H2AC20, HACD2, HADHB, HAT1, HERC3, HINT3, HMGB2, HNRNPD, HNRNPH1, HOMER1, HYCC2, INTS6, INTS8, IP6K2, KDM1B, KDM2B, KDM4C, KDM7A, KIF20B, KLHDC2, KLHL42, KMT2E, KMT5B, KPNA4, KRR1, LACTB, LCOR, LEMD3, LIN7C, LMBRD1, LPGAT1, LRIG2, LRP8, LRRC58, LUC7L3, LYPD6, LYPLA1, MACO1, MAN1A1, MAN1A2, MAP3K20, MAP7, MASTL, MAT2A, MBD4, MBTPS2, MCM3AP, MCM4, METAP1, MIER3, MIMS1, MKKS, MKRN2, MMS22L, MNAT1, MOB1A, MOB1B, MOCS3, MOSPD1, MPP7, MRGBP, MRPS21, MRPS25, MRPS27, MSH3, MSMO1, MTREX, MYSM1, NAA30, NAA50, NAE1, NASP, NBPF1, NBPF10, NCOA1, NCOA7, NDC1, NDUFB4, NEBL, NEMF, NGLY1, NOC3L, NOL7, NOL8, NOMO3, NPY1R, NR2C1, NSMCE4A, NT5DC1, NTN4, NUP210L, NUP93, ODR4, OGA, OGFOD1, OPHN1, ORC5, OSBPL8, OSER1, OSTM1, PALLD, PCLAF, PCMTD2, PCNX4, PCYOX1, PCYT1A, PDCD10, PDCD6IP, PDHA1, PGGT1B, PGM3, PHACTR2, PHF2, PHF6, PHLDA1, PIKFYVE, PILRB, PIP4K2A, PJA2, PKN2, PKNOX1, PLEKHF2, PLS1, PMS2, PNISR, PNKD, POGK, POLR3E, POU2F1, PPM1E, PPP1CC, PPP1R21, PPP6C, PRICKLE2, PRORP, PRPF38B, PRPF39, PRTG, PTAR1, PTBP2, PTEN, PTPN3, PURA, QKI, RAB11FIP2, RAB3GAP2, RABGEF1, RABL3, RAD1, RANBP1, RAP1GDS1, RAP2C, RASSF3, RBAK, RBBP6, RBM25, RBM39, RBM41, RBM5, RBPJ, RCOR3, RDH11, REL, RELL1, RFX7, RHBDF1, RHEB, RHOQ, RHOU, RIPK2, RIT1, RNF103, RNF13, RNF149, RNFT1, RRM1, RSBN1L, RSRP1, SAR1A, SCAI, SEC24B, SERP1, SERPINB1, SESTD1, SH3BGRL, SHB, SHLD2, SKAP2, SLC19A2, SLC25A30, SLC25A36, SLC30A7, SLC35A3, SLC35E1, SLC5A3, SLC7A11, SMAD4, SNRPA1, SNX13, SOD1, SPOP, SPOPL, SPTSSB, SREK1, SRPK2, SRSF1, SRSF5, SRSF9, ST6GAL1, STEAP4, STK36, STS, STXBP3, SUPT20H, SYNCRIP, TBC1D1, TBC1D15, TDRD7, THBS3, THSD4, THUMPD1, TIA1, TIGAR, TMED7, TMEM126B, TMEM168, TMEM192, TMEM87A, TP53INP1, TPBG, TPP2, TRIM13, TRIP4, TRNT1, TRUB1, TSHZ2, TSN, TSPAN3, TTF2, TUG1, TXN, TXNDC12, TXNDC16, UBAP2, UBE2B, UBE2D3, UBE2G1, UBE2W, UBR7, UBXN4, ULK2, UMPS, UNC5C, UPF2, UQCRB, USP25, USP37, USP53, UTP18, UTRN, VCPIP1, VDAC1, VEGFA, VEZT, VMA21, VMP1, VPS11, VPS26A, VPS54, VWA8, WAC, WDFY1, WDR82, WDR89, WSB1, WWC2, XPO7, YIPF6, YPEL2, YTHDC2, ZBTB1, ZC3H14, ZC3H15, ZC3HAV1, ZCCHC8, ZDHHC17, ZDHHC21, ZDHHC6, ZFP62, ZFP91, ZFYVE16, ZNF148, ZNF254, ZNF33A, ZNF451, ZNF480, ZNF507, ZNF75A, ZNF800, ZNG1B, ZSWIM8

Column: 41467_2018_7224_MOESM4_ESM.xlsx-D-Highly_Expressed_Gene_list-GeneID
Caption: (given as Enrichment Score Change (ΔES)) (Supplementary Figure 7). After mapping reads to the hg**1**  Supplementary Data 1
Genes (317): ACSL3, ACTB, ACTG1, ADAR, ADGRG6, ADNP, AFF4, AHNAK, AKAP9, ALDOA, AP1G1, APPBP2, ARFGEF3, ARHGAP35, ARPP19, ASH1L, ATP2B1, ATP5F1B, ATP9A, BAMBI, BCAS3, BIRC6, BLTP1, BLTP2, BPTF, BRIP1, BRWD1, BTF3, BZW1, CALM1, CANX, CAPRIN1, CBX5, CCDC47, CCDC6, CCND1, CCNI, CD164, CD24, CD47, CD59, CDH1, CDKN1A, CERS2, CHD3, CHD6, CLTC, CNOT1, COL12A1, COX6C, CPNE3, CSDE1, CTNNA1, CTNNB1, DCAF7, DDX17, DDX3X, DDX5, DDX6, DHX9, DSCAM, DSP, DST, DYNC1H1, EEF1A1, EEF1A2, EEF1G, EEF2, EEIG2, EIF3E, EIF4B, EIF4EBP2, EIF4G1, EIF4G2, EIF5, ELK4, ENO1, EPAS1, EPB41L5, ERMP1, ESR1, ESYT2, FAM120A, FAM91A1, FASN, FAT1, FLNA, FTH1, GAPDH, GATA3, GFRA1, GNA13, GNAS, GNB1, GNS, GSE1, H3-3B, HDGF, HDLBP, HECTD1, HELZ, HIPK1, HNRNPA2B1, HNRNPH1, HNRNPK, HSP90AA1, HSP90AB1, HSPA8, HSPD1, HUWE1, IARS1, IGF1R, IQGAP1, KDM5B, KIF5B, KITLG, KMT2A, KMT2C, KPNB1, KRT18, KRT19, KRT8, KTN1, KYNU, L1CAM, LAPTM4B, LARP1, LPP, LRPPRC, MAL2, MCL1, MDM2, MED13, MED13L, MLEC, MMP16, MTDH, MYH9, MYL12B, MYL6, MYO1B, MYOF, NBEA, NCKAP1, NCOA3, NF1, NFAT5, NHERF1, NPM1, NQO1, NRAS, NRCAM, NRIP1, NSD1, NUCKS1, NUCLEOLIN, NUFIP2, OGA, PABPC1, PAK2, PAPOLA, PARD6B, PBX1, PCBP2, PDS5A, PIEZO1, PKM, PLEC, PLK2, PPIA, PPM1D, PPP1CB, PPP1R15B, PPP6R3, PPT1, PRKAR1A, PRKDC, PRLR, PRPF8, PRRC2B, PRRC2C, PSAP, PSMD6, PTBP3, PTP4A1, PTPRF, PTPRK, PTTG1IP, PUM2, PURB, RACK1, RAD21, RAD23B, RAPH1, REV3L, RHOBTB3, RNF213, RPL10, RPL10A, RPL11, RPL13, RPL15, RPL23A, RPL26, RPL3, RPL30, RPL31, RPL32, RPL35A, RPL37, RPL37A, RPL39, RPL4, RPL6, RPL7, RPL7A, RPL8, RPLP0, RPLP1, RPS11, RPS12, RPS14, RPS15A, RPS19, RPS2, RPS20, RPS21, RPS23, RPS24, RPS25, RPS27, RPS29, RPS3, RPS3A, RPS4X, RPS6, RPS6KB1, RPS7, RPS8, RPSA, RRM2B, SCARB2, SCD, SCRN1, SET, SETD5, SETD7, SF3B1, SF3B3, SFXN1, SLC12A2, SLC38A1, SLC38A2, SLC39A6, SLC7A2, SLC7A5, SMG1, SNRNP200, SNX27, SON, SP1, SPINT2, SRGAP1, SRRM2, SRSF1, STAG2, SULF2, SYNCRIP, SYNE2, SYTL2, TANC2, TAOK1, TASOR2, TBC1D9, TENT5A, TFPI, TIMP3, TM9SF3, TMBIM6, TMED10, TMEM64, TMSB4X, TNPO1, TOP2B, TP53INP1, TPD52, TPM4, TPT1, TRIM33, TRIM37, TRIP12, TRPM7, TRPS1, TRRAP, TTC3, TUBA1B, TUG1, UBC, UBE4A, UBL3, UBR4, UBR5, USP32, USP34, USP9X, VMP1, VPS13B, WNK1, XBP1, XPO1, YWHAZ, ZC3H11A, ZFHX3, ZMYM2, ZNF217, ZNF652, ZNF664

Column: 41467_2018_7224_MOESM4_ESM.xlsx-D-Highly_Expressed_Gene_list-Aliases
Caption: (given as Enrichment Score Change (ΔES)) (Supplementary Figure 7). After mapping reads to the hg**1**  Supplementary Data 1
Genes (317): ACSL3, ACTB, ACTG1, ADAR, ADGRG6, ADNP, AFF4, AHNAK, AKAP9, ALDOA, AP1G1, APPBP2, ARFGEF3, ARHGAP35, ARPP19, ASH1L, ATP2B1, ATP5F1B, ATP9A, BAMBI, BCAS3, BIRC6, BLTP1, BLTP2, BPTF, BRIP1, BRWD1, BTF3, BZW1, CALM1, CANX, CAPRIN1, CBX5, CCDC47, CCDC6, CCND1, CCNI, CD164, CD24, CD47, CD59, CDH1, CDKN1A, CERS2, CHD3, CHD6, CLTC, CNOT1, COL12A1, COX6C, CPNE3, CSDE1, CTNNA1, CTNNB1, DCAF7, DDX17, DDX3X, DDX5, DDX6, DHX9, DSCAM, DSP, DST, DYNC1H1, EEF1A1, EEF1A2, EEF1G, EEF2, EEIG2, EIF3E, EIF4B, EIF4EBP2, EIF4G1, EIF4G2, EIF5, ELK4, ENO1, EPAS1, EPB41L5, ERMP1, ESR1, ESYT2, FAM120A, FAM91A1, FASN, FAT1, FLNA, FTH1, GAPDH, GATA3, GFRA1, GNA13, GNAS, GNB1, GNS, GSE1, H3-3B, HDGF, HDLBP, HECTD1, HELZ, HIPK1, HNRNPA2B1, HNRNPH1, HNRNPK, HSP90AA1, HSP90AB1, HSPA8, HSPD1, HUWE1, IARS1, IGF1R, IQGAP1, KDM5B, KIF5B, KITLG, KMT2A, KMT2C, KMT2D, KPNB1, KRT18, KRT19, KRT8, KTN1, KYNU, L1CAM, LAPTM4B, LARP1, LPP, LRPPRC, MAL2, MCL1, MDM2, MED13, MED13L, MLEC, MMP16, MTDH, MYH9, MYL12B, MYL6, MYO1B, MYOF, NBEA, NCKAP1, NCOA3, NF1, NFAT5, NPM1, NQO1, NRAS, NRCAM, NRIP1, NSD1, NUCKS1, NUCLEOLIN, NUFIP2, OGA, PABPC1, PAK2, PAPOLA, PARD6B, PBX1, PCBP2, PDS5A, PIEZO1, PKM, PLEC, PLK2, PPIA, PPM1D, PPP1CB, PPP1R15B, PPP6R3, PPT1, PRKAR1A, PRKDC, PRLR, PRPF8, PRRC2B, PRRC2C, PSAP, PSMD6, PTBP3, PTP4A1, PTPRF, PTPRK, PTTG1IP, PUM2, PURB, RACK1, RAD21, RAD23B, RAPH1, REV3L, RHOBTB3, RNF213, RPL10, RPL10A, RPL11, RPL13, RPL15, RPL23A, RPL26, RPL3, RPL30, RPL31, RPL32, RPL35A, RPL37, RPL37A, RPL39, RPL4, RPL6, RPL7, RPL7A, RPL8, RPLP0, RPLP1, RPS11, RPS12, RPS14, RPS15A, RPS19, RPS2, RPS20, RPS21, RPS23, RPS24, RPS25, RPS27, RPS29, RPS3, RPS3A, RPS4X, RPS6, RPS6KB1, RPS7, RPS8, RPSA, RRM2B, SCARB2, SCD, SCRN1, SET, SETD5, SETD7, SF3B1, SF3B3, SFXN1, SLC12A2, SLC38A1, SLC38A2, SLC39A6, SLC7A2, SLC7A5, SMG1, SNRNP200, SNX27, SON, SP1, SPINT2, SRGAP1, SRRM2, SRSF1, STAG2, SULF2, SYNCRIP, SYNE2, SYTL2, TANC2, TAOK1, TASOR2, TBC1D9, TENT5A, TFPI, TIMP3, TM9SF3, TMBIM6, TMED10, TMEM64, TMSB4X, TNPO1, TOP2B, TP53INP1, TPD52, TPM4, TPT1, TRIM33, TRIM37, TRIP12, TRPM7, TRPS1, TRRAP, TTC3, TUBA1B, TUG1, UBC, UBE4A, UBL3, UBR4, UBR5, USP32, USP34, USP9X, VMP1, VPS13B, WNK1, XBP1, XPO1, YWHAZ, ZC3H11A, ZFHX3, ZMYM2, ZNF217, ZNF652, ZNF664

Column: 41467_2018_7224_MOESM4_ESM.xlsx-D-Highly_Expressed_Gene_list-Ensembl_Gene_ID
Caption: (given as Enrichment Score Change (ΔES)) (Supplementary Figure 7). After mapping reads to the hg**1**  Supplementary Data 1
Genes (318): ACSL3, ACTB, ACTG1, ADAR, ADGRG6, ADNP, AFF4, AHNAK, AKAP9, ALDOA, AP1G1, APPBP2, ARFGEF3, ARHGAP35, ARPP19, ASH1L, ATP2B1, ATP5F1B, ATP9A, BAMBI, BCAS3, BIRC6, BLTP1, BLTP2, BPTF, BRIP1, BRWD1, BTF3, BZW1, CALM1, CANX, CAPRIN1, CBX5, CCDC47, CCDC6, CCND1, CCNI, CD164, CD24, CD47, CD59, CDH1, CDKN1A, CERS2, CHD3, CHD6, CLTC, CNOT1, COL12A1, COX6C, CPNE3, CSDE1, CTNNA1, CTNNB1, DCAF7, DDX17, DDX3X, DDX5, DDX6, DHX9, DSCAM, DSP, DST, DYNC1H1, EEF1A1, EEF1A2, EEF1G, EEF2, EEIG2, EIF3E, EIF4B, EIF4EBP2, EIF4G1, EIF4G2, EIF5, ELK4, ENO1, EPAS1, EPB41L5, ERMP1, ESR1, ESYT2, FAM120A, FAM91A1, FASN, FAT1, FLNA, FTH1, GAPDH, GATA3, GFRA1, GNA13, GNAS, GNB1, GNS, GSE1, H3-3B, HDGF, HDLBP, HECTD1, HELZ, HIPK1, HNRNPA2B1, HNRNPH1, HNRNPK, HSP90AA1, HSP90AB1, HSPA8, HSPD1, HUWE1, IARS1, IGF1R, IQGAP1, KDM5B, KIF5B, KITLG, KMT2A, KMT2C, KMT2D, KPNB1, KRT18, KRT19, KRT8, KTN1, KYNU, L1CAM, LAPTM4B, LARP1, LPP, LRPPRC, MAL2, MCL1, MDM2, MED13, MED13L, MLEC, MMP16, MTDH, MYH9, MYL12B, MYL6, MYO1B, MYOF, NBEA, NCKAP1, NCOA3, NF1, NFAT5, NHERF1, NPM1, NQO1, NRAS, NRCAM, NRIP1, NSD1, NUCKS1, NUCLEOLIN, NUFIP2, OGA, PABPC1, PAK2, PAPOLA, PARD6B, PBX1, PCBP2, PDS5A, PIEZO1, PKM, PLEC, PLK2, PPIA, PPM1D, PPP1CB, PPP1R15B, PPP6R3, PPT1, PRKAR1A, PRKDC, PRLR, PRPF8, PRRC2C, PSAP, PSMD6, PTBP3, PTP4A1, PTPRF, PTPRK, PTTG1IP, PUM2, PURB, RACK1, RAD21, RAD23B, RAPH1, REV3L, RHOBTB3, RNF213, RPL10, RPL10A, RPL11, RPL13, RPL15, RPL23A, RPL26, RPL3, RPL30, RPL31, RPL32, RPL35A, RPL37, RPL37A, RPL39, RPL4, RPL6, RPL7, RPL7A, RPL8, RPLP0, RPLP1, RPS11, RPS12, RPS14, RPS15A, RPS19, RPS2, RPS20, RPS21, RPS23, RPS24, RPS25, RPS27, RPS29, RPS3, RPS3A, RPS4X, RPS6, RPS6KB1, RPS7, RPS8, RPSA, RRM2B, SCARB2, SCD, SCRN1, SEPTIN2, SET, SETD5, SETD7, SF3B1, SF3B3, SFXN1, SLC12A2, SLC38A1, SLC38A2, SLC39A6, SLC7A2, SLC7A5, SMG1, SNRNP200, SNX27, SON, SP1, SPINT2, SRGAP1, SRRM2, SRSF1, STAG2, SULF2, SYNCRIP, SYNE2, SYTL2, TANC2, TAOK1, TASOR2, TBC1D9, TENT5A, TFPI, TIMP3, TM9SF3, TMBIM6, TMED10, TMEM64, TMSB4X, TNPO1, TOP2B, TP53INP1, TPD52, TPM4, TPT1, TRIM33, TRIM37, TRIP12, TRPM7, TRPS1, TRRAP, TTC3, TUBA1B, TUG1, UBC, UBE4A, UBL3, UBR4, UBR5, USP32, USP34, USP9X, VMP1, VPS13B, WNK1, XBP1, XPO1, YWHAZ, ZC3H11A, ZFHX3, ZMYM2, ZNF217, ZNF652, ZNF664
